Source: Rummagene, which extracts columns of genes from supplementary tables. Genes are given as human symbols even where the study used another organism, and not in the table's order.

Genes (1858): ABCC12 ABCD2 ABCG2 ABHD4 ABI2 ABITRAM ABRACL ABRAXAS2 ABT1 ABTB2 ACADVL ACAP1 ACBD7 ACE2 ACER3 ACHE ACOT11 ACP1 ACSBG1 ACSL1 ACSS2 ACTL8 ACVR2A ACYP1 ADARB1 ADCY1 ADD2 ADGRB1 ADGRF3 ADGRG1 ADH5 ADHFE1 ADIPOR2 ADK ADORA1 ADPRM AFF1 AFG1L AGA AGAP2 AGER AGTR1 AHCYL2 AHI1 AHNAK AHNAK2 AIDA AIMP1 AIRIM AK3 AK4 AK6 AK8 AKAP6 AKAP7 AKAP9 AKIP1 AKNAD1 AKR1C1 AKR1C3 ALDH1L2 ALKBH3 ALOX12B ALPK1 AMACR AMD1 AMDHD2 AMIGO3 AMY2B AMZ2 ANAPC11 ANAPC13 ANAPC15 ANK1 ANKRD12 ANKRD18A ANKRD23 ANKRD34B ANKRD36 ANKS1B ANKUB1 ANO7 ANP32A ANP32B ANP32E ANXA2 ANXA3 ANXA4 ANXA9 AP4B1 APIP APLF ARAP3 ARC AREG ARHGAP11B ARHGAP42 ARHGDIG ARHGEF38 ARID3B ARL13B ARL16 ARLN ARMCX6 ARPC5 ARPC5L ARRDC3 ARSG ARVCF ASAH2B ASB14 ASB16 ASB7 ASCC3 ASGR1 ASPM ATF4 ATF7 ATG101 ATOH7 ATOSB ATOX1 ATP10D ATP2A3 ATP5MC1 ATP5MC2 ATP5MC3 ATP5ME ATP5MG ATP5MJ ATP5PD ATP6V1E2 ATP6V1F ATP6V1G2 ATP8B3 ATP8B4 AURKA AXIN2 AZIN2 B3GNT9 BABAM1 BAIAP3 BANF1 BAZ2B BBIP1 BBS12 BCAN BCAS2 BCCIP BCHE BCKDHB BCL2 BCL2L1 BEST1 BET1 BEX1 BEX3 BFAR BGLAP BHLHE40 BIN2 BLOC1S1 BMP7 BMPR2 BMS1 BNIP3L BOD1L1 BOLA1 BOLA2 BORCS6 BORCS8 BPNT1 BRCA2 BRME1 BTD BTF3 BTF3L4 BTN2A1 BTN2A2 BUB1B BUD23 C11orf58 C11orf98 C14orf39 C16orf46 C16orf86 C16orf95 C17orf113 C17orf75 C19orf25 C19orf53 C1D C1GALT1 C1orf21 C1orf74 C2CD3 C2CD4C C2orf81 C2orf92 C3orf38 C3orf52 C6orf52 C6orf62 C9orf85 CA11 CABCOCO1 CABLES2 CACFD1 CACNA2D2 CACNB1 CACNG6 CADM2 CALCB CALM2 CAMKV CAMTA1 CAPRIN2 CAPS2 CAPZA2 CARD14 CARF CARMIL1 CARMIL3 CASP10 CASP3 CASP7 CATSPERG CBFA2T2 CBFB CBR3 CBX3 CBY1 CCDC102B CCDC12 CCDC125 CCDC149 CCDC15 CCDC160 CCDC183 CCDC184 CCDC194 CCDC24 CCDC34 CCDC43 CCDC78 CCDC80 CCDC89 CCHCR1 CCM2 CCNB1IP1 CCNB3 CCNC CCNE1 CCNL1 CCP110 CCR5 CCT6B CD55 CD63 CD68 CDADC1 CDC14A CDC26 CDC42SE1 CDCA4 CDCA7L CDH3 CDK11A CDK11B CDK5 CDR2 CEACAM1 CEBPZOS CECR2 CELF5 CEND1 CENPF CENPK CENPN CENPS CENPS-CORT CEP112 CEP15 CEP162 CEP170 CEP43 CEP44 CEP57 CEP85 CEP89 CETN2 CETN3 CFAP184 CFAP418 CFAP43 CFAP92 CFHR3 CFL1 CFL2 CGN CGRRF1 CHCHD2 CHCHD4 CHCHD7 CHD6 CHGA CHIC2 CHMP3 CHMP4A CHMP4B CHORDC1 CHRAC1 CHRNA3 CHUK CHURC1 CIAO2A CIBAR1 CIMIP2A CINP CIRBP CISD1 CKAP2L CKAP5 CKS1B CLCC1 CLDN1 CLHC1 CLIP1 CLIP4 CLK4 CLN8 CLNS1A CLTB CLUL1 CLYBL CMAS CMPK1 CMSS1 CNGA1 CNPY3 COA3 COA5 COASY COL13A1 COL14A1 COL19A1 COL25A1 COL27A1 COL2A1 COL6A5 COMMD6 COPS7B COPS9 CORO1A COX16 COX17 COX20 COX6B1 COX6C COX7A2 CPEB4 CPLX1 CPNE3 CPNE8 CPSF4 CRBN CREB1 CREBL2 CRISPLD1 CRYBG1 CRYZ CSGALNACT1 CSNK1A1 CSNK2A3 CSRP2 CTR9 CTSH CTTNBP2NL CUTC CWC15 CWC27 CXCL16 CXXC5 CYB5R5 CYGB CYP26B1 CYP2R1 CYP2S1 CYP2U1 CYP4X1 CYP7B1 CZIB DACH1 DAD1 DBI DCAF6 DCLRE1C DCTD DCUN1D2 DDA1 DDN DDT DDTL DDX24 DDX3X DDX42 DDX60L DEF8 DENND2C DENND6B DENR DEPDC1 DEPDC4 DEPDC7 DEXI DGCR6L DGKE DGKG DHFR2 DHRS1 DHRS12 DHRS3 DHRS4L2 DHX9 DIP2C DISP1 DISP2 DKKL1 DLEC1 DLG2 DMC1 DMTN DNAAF19 DNAH7 DNAI3 DNAJB13 DNAJC17 DNAJC24 DNAJC8 DNAL4 DNM1 DOC2A DOCK4 DOCK5 DPH3 DPH5 DPY19L4 DPY30 DRC3 DRC8 DRG1 DSC1 DSEL DST DTWD1 DTX2 DTX4 DUS4L DUSP16 DUSP28 DYNC2I1 DYNLL1 DYNLRB1 DYSF EAF2 EBAG9 EBPL ECHDC2 ECM1 EDA2R EDARADD EDF1 EDNRA EDRF1 EED EEF1AKMT3 EFHD1 EGLN3 EGR3 EHHADH EID2B EIF1 EIF2S1 EIF3C EIF3J EIF4E EIF4E2 EIF4G2 EIF4H EIF5A EIF5B ELK3 ELOF1 ELOVL3 ELP3 EMC4 EMC9 EME1 EML5 ENDOV ENGASE ENHO ENPP1 ENSA ENTPD5 ENTPD7 ENTR1 ENY2 EOLA2 EPC2 EPHX4 EPPK1 ERC1 ERCC6 ERCC6L ERFL ERGIC2 ESPN ETFRF1 ETS2 ETV2 EXO5 EXOC6B EXTL1 EYS EZH2 FAAP24 FABP3 FAHD2A FAM110A FAM133B FAM149B1 FAM151B FAM174A FAM177A1 FAM204A FAM227A FAM32A FAM3C FAM76B FAM81A FAT4 FAXC FBXL13 FBXL2 FBXO15 FBXO25 FBXO27 FBXO32 FBXO42 FBXO48 FBXW7 FBXW8 FERMT3 FES FGF18 FGL1 FIG4 FILIP1L FKBP11 FKBP1B FKBP7 FLNB FLT3LG FLVCR2 FNDC10 FNDC5 FOXD1 FOXL2NB FRA10AC1 FREM1 FRG1 FSAF1 FST FSTL1 FSTL5 FTH1 FTL FTSJ3 FUNDC1 FUNDC2 FUOM FYN GABRA3 GADD45B GAL3ST1 GALNT6 GALR2 GAR1 GAS2 GATC GCC1 GCG GCSH GDPD1 GDPGP1 GEMIN6 GET1-SH3BGR GFI1B GFOD1 GGCT GGN GINS3 GJA3 GLDC GLI2 GLMP GLT8D2 GLUL GLYCTK GMCL1 GMDS GMFB GNPTG GORAB GPATCH11 GPBP1 GPBP1L1 GPCPD1 GPR137B GPR155 GPR39 GPRASP2 GRAMD1C GRAMD2A GRHL3 GRIN1 GRIPAP1 GTF2E1 GTF2H2 GTF2H2C GTF2H5 GTF3C6 GUCY1A1 GVQW3 H2AC14 H2AC16 H2AC20 H2AC21 H2AC4 H2AC6 H2AJ H2AZ1 H2AZ2 H2BC15 H2BC18 H2BC4 H2BC6 H3-3A H3-4 H3-5 H3C6 H4C12 H4C5 H4C8 HACL1 HADH HAP1 HAUS3 HAUS6 HCCS HCN3 HCST HDX HEATR4 HECTD1 HECW2 HEMK1 HEMK2 HERC2 HERC5 HERC6 HFE HFM1 HHAT HINT2 HK2 HLA-A HLA-DMA HMGB3 HMGN1 HMGN2 HMGN3 HMGN5 HMGXB4 HNRNPA2B1 HNRNPC HNRNPD HNRNPDL HNRNPH2 HNRNPH3 HOGA1 HOMER3 HOXA9 HOXB7 HOXC4 HOXC5 HPD HS6ST1 HSBP1 HSF2BP HSPBAP1 HSPE1 HSPE1-MOB4 HSPG2 HYAL3 HYLS1 HYPK ICE2 IDNK IDUA IER3IP1 IFI27L1 IFIT2 IFIT3 IFITM1 IFITM10 IFT22 IFT25 IFT88 IFTAP IGBP1 IGDCC4 IGFLR1 IK IKZF3 IL11 IL1RAP IL7 IMMP1L IMMP2L IMPA1 IMPACT INCENP INKA1 INKA2 INO80B INPP5J IQCB1 IQCH IQCJ-SCHIP1 IQGAP1 IQSEC2 IRAK2 IREB2 IRX3 ISCA1 IST1 ISY1 ISY1-RAB43 ITGAE ITPKB ITPR2 ITPRIPL1 ITPRIPL2 JAM2 JRKL KANSL1L KANTR KAT14 KATNA1 KBTBD3 KBTBD7 KCNA7 KCNG2 KCNIP2 KCNJ4 KCNN3 KCP KGD4 KHDC1L KIAA0319 KIAA1143 KIAA1217 KIAA1586 KIAA2013 KICS2 KIF17 KIF3A KIF9 KITLG KLHDC1 KLHL14 KLHL15 KLHL20 KLHL24 KLHL8 KLRG1 KMT2A KMT5A KNL1 KRABD4 KRAS KRCC1 KRT77 L1CAM L3MBTL4 LAMA4 LAMTOR3 LAMTOR4 LAMTOR5 LARP7 LCORL LDHB LDLRAD2 LDLRAP1 LENG1 LEPR LEPROT LHX6 LIMS1 LIMS2 LIN7A LINC02210-CRHR1 LINGO1 LIPE LLPH LMLN LMTK3 LNP1 LNPK LOC122539214 LOC127898562 LOC128031832 LOC128031835 LOC128071544 LOC128092246 LOC128125822 LOC128462377 LOC128706665 LOC128706666 LOXL4 LPO LRRC1 LRRC15 LRRC20 LRRC32 LRRC49 LRRC7 LRRIQ3 LRTOMT LSM10 LSM12 LSM6 LSM7 LSM8 LUZP1 LXN LY75-CD302 LYRM2 LYRM9 LYSET LZTR1 M6PR MACF1 MAFG MAFK MAGEH1 MAGOH MAK16 MAP1LC3B MAP1LC3B2 MAP3K15 MAP3K4 MAP4K5 MAPK7 MAPKAP1 MATN2 MAX MB21D2 MBD4 MBD5 MBL2 MBOAT1 MCIDAS MCM7 MCM8 MCRS1 MCTP1 MCTS2 MCU MDK MED10 MED20 MED21 MEGF9 MEI4 MFF MFN1 MFSD1 MFSD2B MFSD6 MFSD8 MGA MGAT2 MGAT4A MGAT4C MGAT5B MGME1 MGMT MGST3 MICOS10 MICU1 MIX23 MKI67 MKKS MKNK1 MKRN1 MLKL MLLT3 MOCS1 MON1B MORC2 MORF4L1 MORN1 MORN4 MOSPD1 MOSPD3 MRAP2 MRFAP1 MRM3 MRPL23 MRPL32 MRPL43 MRPL51 MRPL52 MRPS10 MRPS14 MRPS18C MRPS21 MRPS33 MSANTD2 MSANTD4 MSH5 MSTO1 MTF2 MTFR1L MTG2 MTIF3 MTM1 MTNR1A MUC2 MUC4 MXD1 MYCBP MYH11 MYH15 MYH3 MYL12A MYL6 MYL6B MYO10 MYO1B MYPN MYPOP MZT1 MZT2B N4BP2 NAA20 NAA38 NAA40 NAA50 NAA80 NAB2 NACA2 NAGS NALF2 NANOS1 NANP NAP1L1 NAP1L2 NAPEPLD NAPG NAPRT NASP NAT1 NAT9 NAXD NBPF10 NBPF12 NBPF26 NBPF9 NCOA5 NDE1 NDEL1 NDRG4 NDST4 NDUFA1 NDUFA12 NDUFA5 NDUFA8 NDUFAF1 NDUFAF2 NDUFAF5 NDUFB1 NDUFB3 NDUFS5 NECAB1 NECTIN3 NEDD8 NEDD8-MDP1 NEGR1 NEIL1 NEK10 NEK11 NEK3 NEK6 NEMF NES NEU3 NEXMIF NEXN NGRN NHEJ1 NHSL1 NIBAN1 NIBAN3 NICN1 NIP7 NIPBL NIPSNAP3B NME1 NME1-NME2 NME2 NMNAT2 NMRK1 NOAZFP NOD1 NOMO1 NOTCH2NLA NOTCH2NLR NPFFR1 NPL NQO1 NRBF2 NREP NRG2 NRIP3 NRP2 NRSN2 NSFL1C NSRP1 NSUN3 NSUN5 NSUN6 NSUN7 NT5C3B NT5DC4 NTMT1 NTN1 NTPCR NTS NUBPL NUCLEOLIN NUDCD2 NUDT10 NUDT11 NUDT21 NXPH4 NXT2 OARD1 OAZ3 ODAD4 OGFRL1 OPN3 OR2A25 OR9G4 OS9 OSBPL5 OSGIN1 OST4 OSTN OTOL1 OTUD6B OTX1 P2RX6 P3R3URF-PIK3R3 P4HA3 PAAF1 PABIR2 PADI2 PAFAH2 PAK3 PALM3 PAPSS2 PARK7 PARP11 PBX4 PCDH1 PCDH15 PCDH20 PCDHB13 PCMTD1 PCNP PCSK7 PCTP PCYT1B PDAP1 PDCD10 PDCD11 PDCL PDCL3 PDE4C PDGFRL PDHX PDPR PDXP PDZK1 PEBP4 PEDS1 PEDS1-UBE2V1 PERP PET100 PET117 PEX10 PEX2 PEX5 PFDN2 PFDN5 PFN1 PFN2 PGAP3 PGGHG PGGT1B PGM2L1 PGPEP1 PGRMC2 PHAX PHC1 PHF20 PHF5A PHLDA1 PHYKPL PIERCE2 PIGBOS1 PIGC PIH1D1 PIN4 PIP4P2 PITPNA PITPNB PITX2 PJA1 PLA2G12A PLA2G4E PLAA PLAAT3 PLCD1 PLD1 PLEC PLEKHA4 PLEKHF1 PLXNB3 PNMA2 PNN PNPLA3 PODN PODXL POLE3 POLE4 POLI POLM POLR1D POLR1F POLR1G POLR2E POLR2F POLR2K POLR2L POLR3B POLR3GL POMK POP4 POTEC PPAT PPCS PPIH PPIL3 PPIL4 PPIL6 PPIP5K1 PPM1B PPM1H PPP1R15B PPP1R2 PPP1R27 PPP1R3B PPP1R3C PPP1R9A PPP3CC PPP3R1 PPP4R3B PPWD1 PQBP1 PRCC PRDX1 PRDX2 PRELID1 PRELID3A PRIM2 PRKAR2B PRKCA PRKCI PROCA1 PRPF18 PRPF3 PRPF38B PRPF6 PRR13 PRTFDC1 PRTG PSMA6 PSMD4 PSMD9 PSME3IP1 PSMG3 PSTPIP2 PTEN PTGER4 PTGR2 PTMA PTMS PTP4A1 PTPMT1 PTPRD PTPRK PUS7L PXMP2 PXMP4 QTMAN R3HCC1L RAB18 RAB27A RAB28 RAB33B RAB3A RAB3C RAB8B RABAC1 RABL2A RABL2B RABL3 RAC1 RAD51 RAD51B RAD52 RAD9B RAG2 RALGAPB RAN RANBP2 RAP1A RAP1B RAP1GAP RAP2C RASD2 RASGEF1A RBAK-RBAKDN RBIS RBM25 RBM41 RBM6 RBM8A RBMX2 RBPJ RBX1 RCBTB2 REXO4 RFC1 RFFL RFX5 RGS1 RGS5 RHBDD1 RHEB RHEBL1 RHOA RHOBTB2 RHOV RHOXF1 RIBC1 RIMS1 RIMS2 RIOK1 RLF RMP24 RNF103-CHMP3 RNF111 RNF113A RNF121 RNF14 RNF141 RNF146 RNF227 RNFT2 RNMT ROGDI ROMO1 RP1 RPA3 RPF2 RPGRIP1L RPL17 RPL17-C18orf32 RPL22 RPL24 RPL26 RPL30 RPL31 RPL32 RPL35 RPL35A RPL36 RPL36A-HNRNPH2 RPL36AL RPL37A RPL39L RPL41 RPL5 RPL7L1 RPL8 RPLP2 RPS10 RPS10-NUDT3 RPS12 RPS14 RPS17 RPS20 RPS23 RPS25 RPS27 RPS27L RPS3 RPS6KA2 RPS6KA5 RPS6KA6 RPS7 RRBP1 RRS1 RSBN1 RSKR RSL24D1 RSPH1 RSRP1 RTL5 RTL8C RUFY3 RUMY1 RUNX1 RWDD1 RWDD4 S100A1 S100A10 S100A13 S100A16 S100A4 S100A6 S100PBP SAG SAP18 SAP30 SAR1A SARNP SCAPER SCIMP SCML2 SCN1B SCNN1D SCUBE3 SDCBP2 SDF2 SDHAF3 SDSL SEC11A SEC22B SEC31B SEC61G SEC62 SEM1 SEMA3A SEMA3G SEMA4G SENP8 SEPHS1 SEPTIN1 SEPTIN7 SEPTIN8 SERF2 SERHL2 SERPINI1 SETD3 SETMAR SF3A3 SFI1 SFT2D2 SGMS2 SGO1 SH2D3C SH3BGR SH3BGRL3 SHANK1 SHISA5 SIRAL1 SIRT3 SKA2 SKP1 SLA2 SLC13A3 SLC16A4 SLC16A6 SLC16A7 SLC25A15 SLC25A16 SLC25A21 SLC25A38 SLC25A42 SLC25A44 SLC27A2 SLC27A5 SLC2A13 SLC31A2 SLC35A5 SLC35B3 SLC37A1 SLC39A9 SLC47A1 SLC7A10 SLITRK1 SLX4 SLX4IP SMAD6 SMC1A SMC3 SMIM15 SMIM29 SMIM30 SMIM39 SMIM7 SMKR1 SMOX SMTNL2 SNED1 SNIP1 SNRK SNRNP25 SNRNP35 SNRNP40 SNRPD1 SNRPD2 SNRPE SNRPF SNRPG SNX29 SOBP SOCS1 SOD1 SOSTDC1 SOX6 SOX7 SP4 SP6 SPAG1 SPAG4 SPATA1 SPATA17 SPATA33 SPATA6L SPATC1L SPCS2 SPECC1 SPECC1L SPRED2 SPRYD3 SPTAN1 SPTBN1 SPTBN2 SPTBN4 SPTLC2 SPTSSB SRA1 SRP14 SRP9 SRPK2 SRRM3 SRSF10 SRSF3 SRSF9 SRXN1 SS18L2 SSC5D ST3GAL3 ST3GAL6 STARD4 STARD6 STARD9 STAT2 STMP1 STON1 STON1-GTF2A1L STRADB STRAP STX8 SUB1 SUCLG2 SULT6B1 SUMF2 SUMO1 SUMO2 SUN3 SUPT16H SUPT3H SUV39H1 SUV39H2 SWAP70 SYCE1L SYNC SYNE3 SYNJ2BP SYNJ2BP-COX16 SYNM SYS1 SYT11 SYT5 SYTL2 SYTL4 SZRD1 TAF12 TAF13 TAF15 TAFA5 TAGLN2 TANK TAPBPL TBC1D22B TBC1D9 TBCA TBP TCAIM TCEAL4 TCEAL9 TCEANC TCF24 TCP11L2 TDO2 TDP1 TEKTL1 TEX22 TFB1M TFDP1 TFEB TGDS TGIF1 TGIF2-RAB5IF TGS1 THBS4 THEMIS2 THOC5 THUMPD3 TICAM1 TIFA TIGD1 TIMM21 TIMM23 TIMM23B TIMM8B TIPIN TLCD4-RWDD3 TLK2 TLN1 TMA7 TMC4 TMC7 TMCC3 TMED1 TMEFF1 TMEM128 TMEM14A TMEM14C TMEM150C TMEM151B TMEM167B TMEM185A TMEM190 TMEM221 TMEM234 TMEM253 TMEM258 TMEM269 TMEM271 TMEM50A TMEM50B TMEM60 TMEM64 TMEM68 TMEM87B TMOD1 TMPPE TMSB15A TMSB15B TMUB1 TMX1 TMX2 TNFRSF1B TNFSF12-TNFSF13 TNFSF13 TNMD TNNC1 TNNI3 TNRC6C TOMM20 TOMM5 TOMM6 TOMM7 TOP3B TP53I3 TP63 TPI1 TPK1 TPM2 TPM3 TPRG1L TPRN TRABD2A TRAPPC2 TRAPPC6A TRAPPC6B TRDMT1 TRIAP1 TRIM16 TRIM2 TRIM36 TRIM39 TRIM6-TRIM34 TRIM66 TRIM69 TRIM7 TRIQK TRMT10B TRMT112 TRMT2B TRMT6 TRNAU1AP TRUB1 TSACC TSC22D3 TSEN15 TSGA13 TSLIG3A TSLIG3C TSPAN12 TSPAN13 TSPYL4 TSR2 TTC21A TTC32 TTC33 TTC39A TTC4 TTC7B TTLL3 TUBE1 TUBGCP6 TUSC2 TVP23C TXN TXNDC17 TXNL4B TYW1B TYW3 U2AF1L4 UBA5 UBA52 UBALD1 UBE2D4 UBE2F UBE2G1 UBE2V1 UBFD1 UBL3 UBL5 UBR7 UBXN11 UFC1 UFM1 UGT3A2 UHRF2 ULK2 UNC5B UPF3B UPK2 UQCC5 UQCRH USE1 USP1 USP51 UST UTP14A UTP20 UTP6 UTRN VAMP1 VAMP4 VAMP8 VAX2 VCAN VCF2 VCPKMT VIPR1 VIPR2 VMA22 VMP1 VPS37C VPS54 VSIR WBP1L WBP2NL WDFY1 WDHD1 WDPCP WDR12 WDR24 WDR25 WDR27 WDR3 WDR37 WDR73 WDR74 WDR83 WDR89 WFDC1 WNT4 WNT9A WSB1 WWOX XCR1 XIAP XTBD1 YAF2 YTHDC1 YWHAB YWHAE ZBED11 ZBED3 ZBTB18 ZBTB2 ZBTB22 ZBTB3 ZBTB35 ZC3H10 ZC3H13 ZCCHC7 ZCCHC9 ZCWPW1 ZDHHC23 ZFAND2A ZFAND4 ZFHX3 ZGRF1 ZIK1 ZMAT2 ZMYND12 ZNF10 ZNF101 ZNF165 ZNF17 ZNF175 ZNF180 ZNF195 ZNF2 ZNF202 ZNF212 ZNF221 ZNF222 ZNF223 ZNF224 ZNF227 ZNF234 ZNF235 ZNF248 ZNF260 ZNF267 ZNF277 ZNF296 ZNF30 ZNF302 ZNF322 ZNF331 ZNF33A ZNF354C ZNF383 ZNF414 ZNF417 ZNF425 ZNF429 ZNF432 ZNF440 ZNF442 ZNF45 ZNF461 ZNF471 ZNF492 ZNF510 ZNF519 ZNF526 ZNF529 ZNF544 ZNF552 ZNF555 ZNF557 ZNF558 ZNF563 ZNF566 ZNF57 ZNF573 ZNF576 ZNF585B ZNF595 ZNF597 ZNF611 ZNF613 ZNF619 ZNF622 ZNF675 ZNF682 ZNF684 ZNF7 ZNF709 ZNF71 ZNF713 ZNF724 ZNF749 ZNF75A ZNF774 ZNF780A ZNF780B ZNF782 ZNF792 ZNF799 ZNF816-ZNF321P ZNF83 ZNF830 ZNF841 ZNF843 ZNF845 ZNF850 ZNF852 ZNF878 ZNF888 ZNF90 ZNF92 ZNG1B ZNHIT6 ZSCAN21 ZSCAN23 ZSCAN32 ZSCAN4 ZWINT ZYG11A
Column: ADVS-12-e03999-s003.xlsx-all_gene_anno-ID

Genes (1887): ABCC12 ABCD2 ABCG2 ABHD4 ABITRAM ABRACL ABRAXAS2 ABT1 ABTB2 ACADVL ACAP1 ACBD7 ACE ACE2 ACER3 ACHE ACOT11 ACP1 ACSBG1 ACSL1 ACSS2 ACTL8 ACVR2A ACYP1 ADARB1 ADCY1 ADD2 ADGRB1 ADGRF3 ADGRG1 ADH5 ADHFE1 ADIPOR2 ADK ADORA1 ADPRM AFF1 AFG1L AGA AGAP2 AGAP6 AGER AGTR1 AHCYL2 AHI1 AHNAK AHNAK2 AIDA AIMP1 AIRIM AK3 AK4 AK6 AK8 AKAP6 AKAP7 AKAP9 AKIP1 AKNAD1 AKR1C1 AKR1C3 ALDH1L2 ALKBH3 ALOX12B ALPK1 AMACR AMD1 AMDHD2 AMIGO3 AMT AMY2B AMZ2 ANAPC11 ANAPC13 ANK1 ANKRD12 ANKRD18A ANKRD23 ANKRD34B ANKRD36 ANKS1B ANKUB1 ANO7 ANP32A ANP32B ANP32E ANXA2 ANXA3 ANXA4 ANXA9 AP4B1 APIP APLF AQP1 ARAP3 ARC AREG ARHGAP11B ARHGAP42 ARHGDIG ARHGEF38 ARHGEF4 ARID3B ARL13B ARL16 ARLN ARMCX6 ARPC5 ARPC5L ARRDC3 ARSG ARVCF ASAH2 ASB14 ASB16 ASB7 ASCC3 ASGR1 ASPM ATF4 ATF7 ATG101 ATOH7 ATOSB ATOX1 ATP10D ATP2A3 ATP5MC1 ATP5MC2 ATP5MC3 ATP5ME ATP5MG ATP5MJ ATP5PD ATP6V1B1 ATP6V1F ATP6V1G2 ATP8B3 ATP8B4 AURKA AXIN2 AZIN2 B3GNT9 BABAM1 BAIAP3 BANF1 BAZ2B BBIP1 BBS12 BCAN BCAS2 BCCIP BCHE BCKDHB BCL2 BCL2L1 BEST1 BET1 BEX1 BEX3 BFAR BGLAP BHLHE40 BIN2 BLOC1S1 BMP7 BMPR2 BMS1 BNIP3L BOD1L1 BOLA1 BOLA2 BORCS6 BPNT1 BRCA2 BRME1 BTD BTF3L4 BTN2A1 BTN2A2 BUB1B BUD23 C11orf98 C16orf46 C16orf86 C16orf89 C17orf113 C17orf75 C19orf25 C19orf53 C1D C1GALT1 C1orf21 C1orf74 C2CD3 C2CD4C C2orf81 C2orf92 C3orf38 C3orf52 C6orf52 C6orf62 C9orf85 CA11 CABCOCO1 CABLES2 CACFD1 CACNA2D2 CACNB1 CACNG6 CADM2 CALCB CALM1 CAMKV CAMTA1 CAPN3 CAPRIN2 CAPS2 CAPZA2 CARD14 CARF CARMIL1 CARMIL3 CASP10 CASP3 CASP7 CASTOR1 CATSPERG CBFA2T2 CBFB CBR3 CBX3 CBY1 CCDC102B CCDC12 CCDC125 CCDC149 CCDC15 CCDC160 CCDC183 CCDC184 CCDC194 CCDC24 CCDC34 CCDC43 CCDC78 CCDC80 CCDC89 CCHCR1 CCM2 CCNB1IP1 CCNB3 CCNC CCNE1 CCNL1 CCP110 CCR5 CCR6 CCT6B CD55 CD63 CD68 CDADC1 CDC14A CDC26 CDC42SE1 CDCA4 CDCA7L CDCP2 CDH3 CDK11B CDK5 CDR2 CEACAM1 CEBPZOS CECR2 CELF5 CEND1 CENPF CENPK CENPN CENPS CEP112 CEP15 CEP162 CEP170 CEP43 CEP44 CEP57 CEP85 CEP89 CETN2 CETN3 CFAP184 CFAP206 CFAP418 CFAP43 CFAP92 CFHR3 CFI CFL1 CFL2 CGN CGRRF1 CHCHD2 CHCHD4 CHCHD7 CHD6 CHGA CHIC2 CHMP3 CHMP4A CHMP4B CHORDC1 CHRAC1 CHRNA3 CHUK CHURC1 CIAO2A CIBAR1 CIMIP2A CIRBP CISD1 CKAP2L CKAP5 CKS1B CLCC1 CLDN1 CLHC1 CLIP1 CLIP4 CLK4 CLN8 CLNS1A CLTB CLUL1 CLYBL CMAS CMC4 CMPK1 CMSS1 CNGA1 CNKSR3 CNPY1 CNPY3 COA5 COASY COL14A1 COL19A1 COL25A1 COL27A1 COL2A1 COL6A5 COMMD6 COPS7B COPS9 CORO1A COX16 COX17 COX20 COX6B1 COX6C COX7A2 CPEB1 CPEB4 CPLX1 CPNE3 CPNE8 CPSF4 CRBN CREB1 CREBL2 CRHR1 CRISPLD1 CRYBG1 CRYZ CSGALNACT1 CSNK1A1 CSNK2A3 CSRP2 CTR9 CTSH CTTNBP2NL CUTC CWC15 CWC27 CXCL16 CXXC5 CYB5R5 CYGB CYP26B1 CYP2B6 CYP2R1 CYP2S1 CYP2U1 CYP4X1 CYP7B1 CZIB DACH1 DAD1 DBI DCAF6 DCLRE1C DCTD DCUN1D2 DDA1 DDN DDT DDTL DDX24 DDX39B DDX3X DDX42 DDX60L DEF8 DENND2C DENND6B DENR DEPDC1 DEPDC4 DEPDC7 DEXI DGCR6L DGKE DGKG DHFR2 DHRS1 DHRS12 DHRS3 DHRS4L2 DHX9 DIP2C DISP1 DISP2 DKKL1 DLEC1 DLG2 DMC1 DMTN DNAAF10 DNAAF3 DNAH7 DNAI3 DNAJB11 DNAJB13 DNAJC17 DNAJC24 DNAJC8 DNAL4 DNM1 DOC2A DOCK4 DOCK5 DPH3 DPH5 DPY19L4 DRC3 DRC8 DRG1 DSC1 DSEL DST DTWD1 DTX2 DTX4 DUS3L DUS4L DUSP16 DUSP28 DYNC2I1 DYNLL1 DYNLRB1 DYNLT2B DYSF EAF2 EBAG9 EBPL ECM1 EDA2R EDF1 EDNRA EDRF1 EED EEF1AKMT3 EFHD1 EGLN3 EGR3 EHHADH EID2B EIF1 EIF2S1 EIF3C EIF3J EIF4E EIF4G2 EIF4H EIF5A EIF5B ELK3 ELOF1 ELOVL3 ELP3 EMC9 EME1 EML5 ENDOV ENGASE ENHO ENO1 ENPP1 ENSA ENTPD5 ENTPD7 ENTR1 ENY2 EOLA2 EPC2 EPHX4 EPPK1 ERC1 ERCC6 ERCC6L ERFL ERGIC2 ESPN ETFB ETFRF1 ETS2 ETV2 EXO5 EXOC6B EXTL1 EYS EZH2 FAABTP FAAP24 FABP3 FAHD2A FAM110A FAM133B FAM149B1 FAM151B FAM174A FAM187A FAM204A FAM227A FAM32A FAM3C FAM76B FAM81A FAT4 FAXC FBXL13 FBXL2 FBXO10 FBXO15 FBXO25 FBXO27 FBXO32 FBXO42 FBXO48 FBXW10B FBXW7 FBXW8 FERMT3 FES FGF18 FGL1 FIG4 FILIP1L FKBP11 FKBP1B FKBP7 FLNB FLT3LG FLVCR2 FNDC10 FNDC5 FNDC9 FNTA FOXD1 FOXL2NB FRA10AC1 FREM1 FRG1 FSAF1 FST FSTL1 FSTL5 FTH1 FTL FTSJ3 FUNDC1 FUNDC2 FUOM FYN GABRA3 GADD45B GAL3ST1 GALNT6 GALR2 GAR1 GAS2 GATC GCC1 GCG GCSH GDPD1 GDPGP1 GEMIN6 GET1 GFOD1 GGCT GGN GINS3 GJA3 GJA9 GLDC GLI2 GLMP GLT8D2 GLUL GLYCTK GMCL1 GMDS GMFB GNPTG GORAB GPATCH11 GPBP1 GPBP1L1 GPCPD1 GPR137B GPR155 GPR39 GPRASP2 GRAMD1C GRAMD2A GRHL3 GRIN1 GRIPAP1 GRK7 GTF2E1 GTF2H2 GTF2H2C GTF2H5 GTF2IRD2 GTF3C6 GUCY1A1 GVQW3 GYS2 H2AC11 H2AC14 H2AC20 H2AC21 H2AC4 H2AC6 H2AJ H2AZ1 H2AZ2 H2BC15 H2BC18 H2BC4 H3-3A H3-4 H3-5 H3C1 H4C1 HACL1 HADH HAP1 HAUS3 HAUS4 HAUS6 HCCS HCN3 HCST HDHD2 HDX HEATR4 HECTD1 HECW2 HEMK1 HEMK2 HERC2 HERC5 HERC6 HFE HFM1 HHAT HINT2 HK2 HLA-A HLA-DMA HLA-DMB HMGB3 HMGN1 HMGN3 HMGN5 HMGXB4 HNRNPA2B1 HNRNPC HNRNPD HNRNPDL HNRNPH2 HNRNPH3 HOGA1 HOMER3 HOXA9 HOXB7 HOXC10 HOXC4 HOXC5 HPD HS6ST1 HSF2BP HSPBAP1 HSPE1 HSPG2 HYAL3 HYLS1 HYPK ICE2 IDNK IDUA IER3IP1 IFI27L1 IFIT2 IFIT3 IFITM1 IFITM10 IFT22 IFT25 IFT88 IFTAP IGBP1 IGDCC4 IGFLR1 IK IKZF3 IL11 IL1RAP IL7 IMMP1L IMMP2L IMPA1 IMPACT INCENP INKA1 INKA2 INO80B INPP5J INTS5 IQCB1 IQCH IQGAP1 IQSEC2 IRAK2 IREB2 IRF6 IRX3 ISCA1 IST1 ISY1 ITGAE ITPKB ITPR2 ITPRIPL1 ITPRIPL2 JAM2 JRKL KANSL1L KAT14 KATNA1 KBTBD3 KBTBD7 KCNA7 KCNG2 KCNIP2 KCNJ4 KCNN3 KCP KDM4A KGD4 KHDC1L KIAA0319 KIAA0408 KIAA1143 KIAA1217 KIAA1586 KIAA2013 KICS2 KIF17 KIF3A KIF9 KITLG KLHDC1 KLHL14 KLHL15 KLHL20 KLHL24 KLHL8 KLKB1 KLRG1 KMT2A KMT5A KNL1 KRABD4 KRAS KRCC1 KRT77 L1CAM L3MBTL4 LAMA4 LAMTOR3 LAMTOR4 LAMTOR5 LARP7 LDHB LDLRAD2 LDLRAP1 LENG1 LEPR LEPROT LHX6 LIMS1 LIMS2 LIN7A LINGO1 LIPE LLPH LMLN LMTK3 LNP1 LNPK LOXL4 LPO LRRC1 LRRC15 LRRC20 LRRC32 LRRC49 LRRC7 LRRIQ3 LSM10 LSM12 LSM6 LSM7 LSM8 LTV1 LUZP1 LXN LY75 LYRM2 LYSET LZTR1 M6PR MACF1 MAFG MAFK MAGEH1 MAGOH MAK16 MAN2B1 MAP1LC3B MAP1LC3B2 MAP3K15 MAP3K4 MAP4K5 MAPK7 MAPKAP1 MATN2 MAX MB21D2 MBD4 MBD5 MBL2 MBOAT1 MCIDAS MCM7 MCM8 MCRS1 MCTP1 MCTS2 MCU MDK MDP1 MED10 MED20 MED21 MED26 MEF2B MEGF9 MEI4 MEMO1 MFF MFN1 MFSD1 MFSD2B MFSD6 MFSD8 MGA MGAT2 MGAT4A MGAT4C MGAT5B MGME1 MGMT MGST3 MICOS10 MICU1 MINDY4 MKI67 MKKS MKNK1 MKRN1 MLKL MLLT3 MOB4 MOCS1 MON1B MORC2 MORF4L1 MORN1 MORN4 MOSPD1 MOSPD3 MRAP2 MRFAP1 MRM3 MROH7 MRPL23 MRPL32 MRPL43 MRPL51 MRPL52 MRPS10 MRPS14 MRPS18C MRPS21 MRPS33 MSANTD2 MSANTD4 MSH5 MSTO1 MT-ATP6 MT-ATP8 MT-CO1 MT-CO2 MT-CO3 MT-CYB MT-ND1 MT-ND2 MT-ND4 MT-ND4L MT-ND5 MT-ND6 MTF2 MTFR1L MTG2 MTIF3 MTM1 MTNR1A MUC2 MUC4 MXD1 MYCBP MYH11 MYH15 MYH3 MYL12A MYL6 MYL6B MYO10 MYO1B MYPN MYPOP MZT1 MZT2B N4BP2 NAA20 NAA38 NAA40 NAA50 NAA80 NAB2 NACA2 NAGS NALF2 NANOS1 NANP NAP1L1 NAP1L2 NAPEPLD NAPG NAPRT NASP NAT1 NAT9 NAXD NBL1 NBPF10 NBPF12 NBPF9 NCOA5 NDE1 NDEL1 NDRG4 NDST4 NDUFA1 NDUFA12 NDUFA5 NDUFA8 NDUFAF1 NDUFAF2 NDUFAF5 NDUFB1 NDUFB3 NDUFS5 NECAB1 NECTIN3 NEGR1 NEIL1 NEK10 NEK11 NEK3 NEK6 NEMF NES NEU3 NEXMIF NEXN NGRN NHEJ1 NHSL1 NIBAN1 NIBAN3 NICN1 NIP7 NIPBL NIPSNAP3B NME1 NME2 NMNAT2 NMRK1 NOAZFP NOD1 NOMO1 NOTCH2NLB NOTCH2NLR NPFFR1 NPL NQO1 NRBF2 NREP NRG2 NRIP3 NRP2 NRSN2 NSFL1C NSRP1 NSUN3 NSUN5 NSUN6 NSUN7 NT5C3B NT5DC4 NTMT1 NTN1 NTPCR NTS NUBPL NUCLEOLIN NUDCD2 NUDT10 NUDT11 NUDT21 NUP188 NUP62 NXPH4 NXT2 OARD1 OAZ3 ODAD4 OGFRL1 OPN3 OR2A25 OR9G4 OS9 OSBPL5 OSGIN1 OST4 OSTN OTOL1 OTUD6B OTX1 P2RX6 P4HA3 PAAF1 PABIR2 PADI2 PAFAH2 PAGR1 PAK3 PAK6 PALM3 PAPSS2 PARK7 PARP11 PBX4 PCDH1 PCDH15 PCDH20 PCDHB13 PCMTD1 PCNP PCTP PCYT1B PDAP1 PDCD10 PDCD11 PDCL PDCL3 PDE4C PDE8B PDGFRA PDGFRL PDHX PDPR PDXP PDZK1 PEBP4 PEDS1 PERP PEX10 PEX2 PEX5 PFDN2 PFDN5 PFN1 PFN2 PGAP3 PGGHG PGGT1B PGM2L1 PGPEP1 PGRMC2 PHAX PHC1 PHF20 PHF5A PHLDA1 PHYKPL PIERCE2 PIGBOS1 PIGC PIH1D1 PIK3R3 PIN4 PIP4P2 PITPNA PITPNB PITX2 PJA1 PLA2G12A PLA2G4E PLAA PLAAT3 PLCD1 PLD1 PLEC PLEKHA4 PLEKHF1 PLXNB3 PNMA2 PNN PNPLA3 PODN PODXL POLE3 POLE4 POLI POLM POLN POLR1F POLR1G POLR2E POLR2F POLR2K POLR2L POLR3B POLR3GL POMK POP4 POTEC PPAT PPCS PPIH PPIL3 PPIL4 PPIL6 PPIP5K1 PPM1B PPM1H PPP1R15B PPP1R2 PPP1R27 PPP1R3B PPP1R3C PPP1R9A PPP3CC PPP3R1 PPP4R3B PPWD1 PQBP1 PRCC PRDX1 PRDX2 PRELID1 PRELID3A PRICKLE4 PRIM2 PRKAR2B PRKCA PRKCI PROCA1 PRPF18 PRPF3 PRPF38B PRPF6 PRRC2B PRTFDC1 PRTG PSMA6 PSMD4 PSMD9 PSME3IP1 PSMG3 PSTPIP2 PTEN PTGER4 PTGR2 PTMA PTMS PTP4A1 PTPMT1 PTPRD PTPRK PUS7L PXMP2 PXMP4 QTMAN R3HCC1L RAB18 RAB27A RAB28 RAB33B RAB3A RAB3C RAB5IF RAB8B RABAC1 RABL2A RABL2B RABL3 RAC1 RAD51 RAD51B RAD52 RAD9B RAG2 RALGAPB RAN RANBP2 RAP1A RAP1B RAP1GAP RAP2C RAPH1 RASD2 RASGEF1A RBIS RBM25 RBM41 RBM6 RBM8A RBMX2 RBPJ RBX1 RCBTB2 REXO4 RFC1 RFFL RFPL4B RFX5 RGS1 RGS5 RHBDD1 RHEB RHEBL1 RHOA RHOBTB2 RHOV RIBC1 RILPL1 RIMS1 RIMS2 RIOK1 RLF RMP24 RNF111 RNF113A RNF121 RNF14 RNF141 RNF146 RNF227 RNF43 RNFT2 RNMT ROGDI ROMO1 RP1 RPA3 RPF2 RPGRIP1L RPL17 RPL22 RPL24 RPL26 RPL30 RPL31 RPL32 RPL35 RPL35A RPL36 RPL36AL RPL37A RPL5 RPL7L1 RPL8 RPLP2 RPS10 RPS12 RPS14 RPS17 RPS20 RPS23 RPS25 RPS27 RPS27L RPS3 RPS6KA2 RPS6KA5 RPS6KA6 RPS7 RRBP1 RRS1 RSBN1 RSKR RSL24D1 RSPH1 RSRP1 RTL5 RTL8C RUFY3 RUMY1 RUNX1 RWDD1 RWDD3 RWDD4 S100A1 S100A10 S100A13 S100A16 S100A4 S100A6 S100PBP SAG SAP18 SAP30 SAR1A SARNP SCAPER SCHIP1 SCIMP SCML2 SCN1B SCNN1D SCUBE3 SDCBP2 SDF2 SDHAF3 SDSL SEC11A SEC22B SEC31B SEC61G SEC62 SELENON SEM1 SEMA3A SEMA3G SEMA4G SENP8 SEPHS1 SEPTIN1 SEPTIN7 SEPTIN8 SERHL2 SERINC4 SERPINI1 SETD3 SETMAR SF3A3 SFI1 SGMS2 SGO1 SH2D3C SH3BGR SH3BGRL3 SHANK1 SHB SHISA5 SIRAL1 SIRT3 SKA2 SKP1 SLA2 SLC13A3 SLC16A4 SLC16A6 SLC16A7 SLC25A15 SLC25A16 SLC25A21 SLC25A38 SLC25A42 SLC25A44 SLC27A2 SLC27A5 SLC2A13 SLC31A2 SLC35A5 SLC35B3 SLC37A1 SLC39A3 SLC39A9 SLC3A1 SLC47A1 SLC7A10 SLITRK1 SLX4 SLX4IP SMAD6 SMC1A SMC3 SMG1 SMG8 SMIM15 SMIM29 SMIM30 SMIM7 SMKR1 SMOX SMTNL2 SNED1 SNIP1 SNRK SNRNP25 SNRNP40 SNRPD1 SNRPD2 SNRPE SNRPF SNRPG SNX29 SOBP SOCS1 SOD1 SOSTDC1 SOX6 SOX7 SP4 SP6 SPAG1 SPAG4 SPATA1 SPATA17 SPATA33 SPATA6L SPATC1L SPATS1 SPCS2 SPECC1 SPECC1L SPRED2 SPRYD3 SPTAN1 SPTBN1 SPTBN2 SPTBN4 SPTLC2 SPTSSB SRA1 SRP14 SRP9 SRPK2 SRRM3 SRSF10 SRSF3 SRSF9 SRXN1 SS18L2 SSC5D ST3GAL3 ST3GAL6 STARD4 STARD6 STARD9 STAT2 STMP1 STON1 STPG4 STRADA STRADB STRAP STX8 SUB1 SUCLG2 SULT6B1 SUMF2 SUMO1 SUMO2 SUN3 SUPT16H SUPT3H SUV39H1 SUV39H2 SWAP70 SYCE1L SYNC SYNE3 SYNJ2BP SYNM SYT11 SYT5 SYTL2 SYTL4 SZRD1 TAF12 TAF13 TAF15 TAFA5 TAGLN2 TANK TAPBPL TBC1D22B TBC1D9 TBCA TBP TCAIM TCEAL4 TCEAL9 TCEANC TCF24 TCP11L2 TDO2 TDP1 TEKTL1 TEX22 TFB1M TFDP1 TFEB TGDS TGIF1 TGS1 THBS4 THEMIS2 THOC5 THUMPD3 TICAM1 TIFA TIGD1 TIMM21 TIMM23 TIMM23B TIMM8B TIPIN TLK2 TLN1 TMA7 TMC4 TMC7 TMCC3 TMED1 TMEFF1 TMEM128 TMEM14A TMEM14C TMEM150C TMEM151B TMEM167B TMEM170A TMEM185A TMEM190 TMEM221 TMEM225B TMEM234 TMEM253 TMEM258 TMEM269 TMEM271 TMEM50A TMEM50B TMEM60 TMEM64 TMEM68 TMEM87B TMOD1 TMPPE TMSB15A TMUB1 TMX1 TMX2 TNFRSF10C TNFRSF1B TNFSF13 TNMD TNNC1 TNNI3 TNRC6C TOMM20 TOMM5 TOMM6 TOMM7 TOMT TOP3B TP53I3 TP53TG5 TP63 TPI1 TPK1 TPM2 TPM3 TPRG1L TPRN TRABD2A TRAPPC2 TRAPPC6A TRAPPC6B TRDMT1 TRIAP1 TRIM16 TRIM2 TRIM34 TRIM36 TRIM39 TRIM66 TRIM69 TRIM7 TRIQK TRMT10B TRMT112 TRMT2B TRMT6 TRNAU1AP TRUB1 TSACC TSC22D3 TSGA13 TSLIG3A TSLIG3C TSPAN12 TSPAN13 TSPYL4 TSR2 TTC21A TTC32 TTC33 TTC39A TTC4 TTC7B TTLL13 TTLL3 TUBE1 TUBGCP6 TUSC2 TVP23B TXN TXNDC17 TXNL4B TYW1B TYW3 U2AF1L4 UBA5 UBA52 UBALD1 UBE2D4 UBE2F UBE2G1 UBE2V1 UBFD1 UBL3 UBL5 UBR7 UBXN11 UFC1 UFM1 UGT3A2 UHRF2 ULK2 UNC5B UPF3B UPK2 UQCC5 USE1 USP1 USP49 USP51 UST UTP14A UTP20 UTP6 UTRN VAMP1 VAMP4 VAMP8 VCAN VCF2 VCPKMT VIPR1 VIPR2 VMA22 VPS37C VPS54 VSIR WBP1L WBP2NL WDFY1 WDHD1 WDPCP WDR12 WDR24 WDR25 WDR27 WDR3 WDR37 WDR73 WDR74 WDR83 WDR89 WNK4 WNT4 WNT9A WSB1 WWOX XCR1 XIAP XRCC1 XTBD1 YAF2 YTHDC1 YWHAB YWHAE ZBED11 ZBED3 ZBTB18 ZBTB2 ZBTB22 ZBTB3 ZBTB35 ZC2HC1B ZC3H10 ZC3H13 ZCCHC7 ZCCHC9 ZCWPW1 ZDHHC23 ZFAND2A ZFAND4 ZFHX3 ZGRF1 ZIK1 ZMAT2 ZMYND12 ZNF10 ZNF101 ZNF112 ZNF155 ZNF165 ZNF17 ZNF175 ZNF180 ZNF195 ZNF2 ZNF202 ZNF212 ZNF221 ZNF223 ZNF224 ZNF227 ZNF234 ZNF235 ZNF248 ZNF260 ZNF263 ZNF267 ZNF277 ZNF284 ZNF296 ZNF30 ZNF302 ZNF322 ZNF331 ZNF33A ZNF354C ZNF383 ZNF414 ZNF417 ZNF425 ZNF429 ZNF432 ZNF440 ZNF442 ZNF45 ZNF461 ZNF471 ZNF510 ZNF526 ZNF529 ZNF544 ZNF552 ZNF555 ZNF557 ZNF558 ZNF563 ZNF566 ZNF57 ZNF573 ZNF576 ZNF585B ZNF595 ZNF597 ZNF611 ZNF613 ZNF619 ZNF622 ZNF675 ZNF682 ZNF684 ZNF7 ZNF709 ZNF71 ZNF713 ZNF724 ZNF749 ZNF772 ZNF774 ZNF780A ZNF780B ZNF782 ZNF792 ZNF799 ZNF816 ZNF83 ZNF830 ZNF836 ZNF839 ZNF843 ZNF844 ZNF845 ZNF850 ZNF852 ZNF878 ZNF888 ZNF90 ZNF92 ZNF98 ZNG1B ZNHIT6 ZSCAN21 ZSCAN23 ZSCAN32 ZSCAN4 ZWINT ZYG11A
Column: ADVS-12-e03999-s003.xlsx-all_gene_anno-GeneName

Genes (572): AAMDC ABHD12 ABI1 ABI2 ACADVL ACTA1 ACTA2 ACTG2 ACTL6A ACTR8 ACYP2 AFF4 AHCY AHNAK AKAP17A ALB ALDOA ANKRD11 ANKRD2 ANXA2 ANXA5 APOA1 ARG1 ARMCX3 ASCC2 ASS1 ATAD3A ATN1 ATP5F1A ATP5F1B ATP5F1D ATP5PO ATXN2 ATXN2L AXIN1 B3GALT6 BCL7B BCLAF1 BOD1L1 BOLA2 BRD4 BRD7 BUD13 C1orf35 CA2 CALML3 CAPZA1 CAPZA2 CASP14 CAT CBL CBR3 CBS CBX4 CCDC50 CCNK CCNL1 CCT2 CCT4 CCT7 CCT8 CDC73 CDK1 CDK11B CDK12 CDKL5 CEP170 CFAP97 CFL1 CHD1 CHD2 CHD8 CHERP CKAP4 CKM CLNS1A CNRIP1 COL1A1 COL1A2 COX6B1 COXFA4 CPSF2 CPSF6 CPSF7 CRKL CRYAB CSNK1D CSNK1E CSNK1G1 CSRP3 CST6 CSTA CSTB CTIF CTSD CTTN CWC25 CXXC1 CYCS DAPK3 DCAF7 DCD DCTPP1 DDOST DDX1 DDX17 DDX3X DDX42 DDX5 DDX6 DEFA1 DIRAS2 DLST DLX2 DMKN DNAJA1 DNAJB12 DNPEP DOCK7 DSC1 DSG1 DSG4 DSP DUT DYNC2I1 DYNC2I2 DYNLL2 DYNLT2B DYRK1A EEF1G EEF2 EIF4B EIF4E EIF5 EIF5A ELL ELOA ELOB ELOC ENO1 ENO3 ERAL1 ERH FABP3 FABP5 FAM117A FAM117B FAM120B FAM234A FAM53C FAM76A FAM76B FASN FGA FIP1L1 FLG FLG2 FLNA FOXJ3 FXR1 G3BP2 GAPDH GAPDHS GART GFM2 GID8 GIT1 GIT2 GLRX3 GLUD1 GNL3L GPATCH8 GRB2 H1-4 H2AC20 H2BC21 H3-3A H3-7 H4C11 HBA1 HBB HBD HDAC1 HDAC9 HDX HMGB1 HMMR HNRNPA2B1 HNRNPF HNRNPH1 HNRNPH2 HNRNPL HNRNPM HOMER1 HOMER3 HPD HPRT1 HRC HRNR HSP90AA1 HSP90AB1 HSP90B1 HSPA1B HSPA5 HSPA8 HSPA9 HSPB1 HSPD1 HSPE1-MOB4 IMMT IRF3 JMJD1C JUP KATNA1 KDM1A KPNA2 KRT1 KRT10 KRT13 KRT14 KRT16 KRT17 KRT19 KRT2 KRT23 KRT3 KRT32 KRT33A KRT5 KRT6A KRT73 KRT74 KRT77 KRT78 KRT8 KRT80 KRT82 KRT9 LACRT LANCL2 LARP1 LARP7 LCN1 LDB3 LEO1 LGALS7 LIAT1 LMNA LRCH1 LRRC47 LRRC59 LSG1 LSM12 LSM14A LSM4 LTF LUC7L2 LUZP1 LYZ LZTS2 MAP4 MAT2A MATR3 MAVS MB MCAT MCM3 MCRIP1 MDH2 MEAF6 MED1 MED18 MED20 MED7 MED8 MEOX2 MEPCE MFAP1 MIF4GD MLLT1 MSL1 MTHFD1L MTHFD2 MYH1 MYH2 MYH6 MYH7 MYH8 MYH9 MYL1 MYL11 MYL12B MYL2 MYL3 MYL4 MYL6 MYOT MYOZ1 NARS1 NCCRP1 NCOR2 NDUFS6 NFRKB NGF NHSL2 NME1 NME1-NME2 NONO NPM1 NQO1 NUFIP2 OGT ORC2 OTUD4 P4HA1 P4HB PABPC1 PABPC4 PAF1 PARD6B PARK7 PAX9 PBRM1 PCBP1 PCF11 PCGF2 PCMT1 PCNA PDIA3 PDIA6 PDLIM3 PDLIM5 PEBP1 PFDN2 PFKFB3 PFN1 PGAM2 PGAM5 PGM1 PHB2 PHF10 PHF3 PHF5A PHKA1 PHKA2 PHKB PHKG2 PHRF1 PIGR PIP PIP5K1A PKM PKP1 PLPBP PM20D2 POF1B POLR1D POU3F4 PPIL4 PPM1B PPP1CB PPP1R10 PRDX1 PRDX6 PRKAA1 PRMT1 PRMT5 PROSER1 PRPF38B PRPF40A PRR4 PSMA1 PSMD4 PTBP1 PTRH1 PYCR3 QPCTL RANBP10 RBBP6 RBM15 RBM15B RBM17 RBM20 RBM25 RBM27 RBM33 RBM5 RBPMS RCOR3 RERE RFC4 RIF1 RIOK1 RIOX2 RMDN3 RNASE7 RNF169 RNF2 RNF20 RNF40 ROCK1 RPL10 RPL10A RPL11 RPL13 RPL17 RPL18 RPL19 RPL23 RPL23A RPL24 RPL27A RPL36 RPL4 RPL6 RPL7A RPL8 RPRD1A RPS10 RPS12 RPS13 RPS14 RPS16 RPS17 RPS18 RPS19 RPS2 RPS20 RPS23 RPS25 RPS27 RPS27A RPS28 RPS29 RPS3 RPS4X RPS5 RPS8 RPS9 RPSA RTCB RTF1 RTRAF RUVBL1 RUVBL2 S100A4 S100A6 S100A7 S100A8 S100A9 SAP30BP SART1 SBSN SCAF1 SCLY SDHB SEC61B SEMG1 SERBP1 SERPINB12 SERPINB3 SETD1B SF1 SF3A1 SF3B1 SF3B2 SF3B5 SIK3 SKP1 SLAIN2 SLC25A5 SLC25A6 SLC39A10 SLC39A6 SLC3A2 SLC4A1AP SLITRK5 SMAD4 SMAD5 SMARCA4 SMARCB1 SMARCC1 SMARCC2 SMARCD1 SMARCD2 SMARCE1 SMPX SNIP1 SNRPD3 SNW1 SOD1 SON SPINDOC SPTBN1 SRP14 SRRM1 SRSF3 SSR1 STIM1 STK38 STK38L STOML2 SYNPO2 SYNPO2L SYPL1 TAF2 TAF4 TAF6 TAF7 TCP1 TET2 TFCP2 TGM3 THOC1 THOC2 THOC3 THOC5 THOC6 THOC7 THRAP3 TLE4 TMA16 TMPO TMSB4X TNNC1 TNNI1 TNNI2 TNNT1 TNNT3 TOP1 TOX4 TPM1 TPM2 TPX2 TRIM21 TRIM27 TRIM71 TSLIG3A TTN TUBA1C TUBB TUBB4B TUFM TXN TXNDC5 U2SURP UBE2I UMOD UQCRC2 USP15 USP7 VAPB VEZF1 VIRMA VSIG8 WAC WDR33 WDR48 WDR5 WDR77 WTAP YBX3 YLPM1 YWHAQ YWHAZ YY1 ZC3H13 ZCCHC8 ZFP64 ZGPAT ZNF746 ZSCAN26
Column: ADVS-12-e03999-s004.xlsx-all_sample-Gene

Paper: PMC12376507
